Paper: PMC9599718
Source: Rummagene, which extracts columns of genes from supplementary tables. Genes are given as human symbols even where the study used another organism, and not in the table's order.

Column: biomedicines-10-02543.nxml--Gene
Caption: RPLP0 as reference housekeeping genes. The primer sequences used for RT-qPCR are summarized in **Table 1**  Primer sequences for qPCRCCL2CCL4CCL12IL23IL16IL10CSF1TREM1IL1-raIL6IL1βTNFα
Genes (7): IL10, IL6, CCL2, CCL4, TREM1, IL16, CSF1
